Paper: PMC7302860
Gene lists read by software from the paper's tables and supplementary files (Rummagene). Names were converted to human gene symbols, whatever the organism studied; row order is not kept.

Column: v1.xml-Table_1-Symbol
Genes (25): SLC4A1, ART4, XK, BSG, RHAG, CR1, ABO, XG, A4GALT, ACHE, BCAM, ICAM4, KLF1, KEL, B3GALNT1, CD55, CD59, FUT1, SLC14A1, SEMA7A, SLC29A1, CD151, ERMAP, AQP1, AQP3

Column: v1.xml-Table_1-Gene_s
Genes (35): SMIM1, GBGT1, KEL, SLC14A1, SEMA7A, FUT1, BSG, RHAG, ABCB6, BCAM, ACHE, SLC29A1, FUT3, AQP1, GCNT2, GYPC, GATA1, CD59, XG, C1GALT1C1, CD55, XK, CR1, ICAM4, A4GALT, CD151, B3GALNT1, CD44, ABCG2, ACKR1, ART4, C4A, SLC4A1, ERMAP, AQP3

Column: v1.xml-Table_3-Gene
Genes (7): CD55, ABCB6, KLF1, ERMAP, FUT2, SLC14A1, KEL
